Paper: PMC13628105
Source: Rummagene, which extracts columns of genes from supplementary tables. Genes are given as human symbols even where the study used another organism, and not in the table's order.

Column: cd-26-0045_supplementary_data_s1-s9_suppsd1.xlsx-DataS9_Ident_memb_prot-Supplementary_Data_S9_to_Figure_5A_B_Triceps-LRC
Genes (454): ABCA1 ABCA5 ABCC5 ACAA1 ACACB ACSL3 ACSL4 ACTN1 ADAM9 ADCY7 AEBP1 AHSG AIFM1 AIMP1 AJUBA ALCAM ALDH18A1 AMBN ANKH ANO6 ANXA1 ANXA2 AOC3 AP1B1 AP2A2 AP2B1 AP3B2 AP3D1 APLP2 APOH AQP5 ARCN1 ARL6IP5 ARSB ASAH1 ASPG ASPH ATP5F1E ATP5ME ATP5PD ATP5PF ATP5PO ATRN AXL BASP1 BCAM BCAP31 BFSP2 BMPER BTAF1 BTD C1QBP C6orf58 CADM1 CADM4 CALU CAP1 CAPG CASQ2 CCDC88A CCN4 CD109 CD14 CD151 CD248 CD276 CD320 CD34 CD36 CD44 CD47 CD63 CD80 CD81 CD82 CDC42 CDON CDSN CERS2 CHMP5 CIAO3 CILP CISD1 CKAP4 CLIC1 CLIC4 CLINT1 CLIP1 CMTR2 CNNM1 CNPY4 COBL COPA COPB1 COPB2 COPG1 COX5A COX5B CPT1C CPT2 CR1L CSF1 CSPG4 CTSA DAG1 DBNL DCN DCTN2 DDX3X DLG1 DPEP1 DSC1 EBP ECE1 ECE2 ECM1 EDEM3 EDIL3 EEA1 EFNB2 EGFR EHD1 EHD4 EMB EMC1 EMD EMP2 ENPP1 ENPP3 EPDR1 EPHA2 EPHB2 EPHB3 EPS15 ERBB2 ERBB3 ERVMER34-1 ESR2 ESYT1 EVI2A EWSR1 F11R FAM3C FAT4 FBLN1 FBLN2 FBLN7 FBN1 FBN2 FGFR1 FIS1 FKBP2 FKBP7 FKBP9 FLNC FN1 FRAS1 FSTL1 FZD1 FZD2 FZD7 G3BP1 GANAB GAS1 GCC2 GFRA1 GHR GLMP GNAI2 GNAO1 GNS GOSR2 GPC1 GPD2 GPR63 GREM1 GRIK4 GRN HADHB HEG1 HEPH HEXA HGS HIP1 HJV HK1 HM13 HTRA1 HYOU1 IDE IGF1R IGF2R IGFBP5 IGSF8 IL3RA ILK INSR INSRR ISLR JAM2 JAM3 JPH1 KIAA1217 KTN1 L1CAM LAMA5 LAMB1 LAMP1 LAMP2 LAYN LDLR LETM1 LGMN LIFR LIMS1 LIPE LMAN1 LMAN2 LMNB1 LOXL1 LPAR1 LRP1 LRP2 LRP4 LRRN1 LTBP1 LTBP2 LTBP3 LY75 MACF1 MANF MAP2 MAPT MASP1 MCAT MEGF9 MFAP3 MFGE8 MGP MIEN1 MIF MMP14 MMP2 MOB4 MRC2 MSH2 MSLN MT-CO2 MTDH MUSK MXRA7 MXRA8 MYOF NAT8 NCAM1 NDRG1 NEDD4 NENF NEO1 NID1 NID2 NISCH NLGN2 NLGN4X NME2 NMT1 NPC1 NPC2 NPNT NPR2 NPR3 NPTN NRP1 NRP2 NSDHL NUCB1 NUCB2 OCM OSMR P3H1 P4HA1 P4HA2 P4HB PAFAH1B1 PAK1 PALM PALM2AKAP2 PARD3 PARVA PDIA4 PDIA6 PDPN PEX19 PEX5 PGS1 PHB1 PHB2 PIANP PLAT PLAUR PLBD2 PLD3 PLET1 PLIN3 PLOD1 PLOD2 PLOD3 PLP2 PLPP1 PLTP PORCN POSTN PPIA PPM1A PPP5C PRDX4 PREB PTGFRN PTK7 PTPRA PTPRF PTPRG PTPRJ PTPRK PTPRM PTPRS PTTG1 RAB10 RAB14 RAB1A RAB21 RAB2A RAB31 RAB5B RAB7A RAC1 RACK1 RAF1 RAP1A RCN1 RCN3 RECK REEP5 REPS1 RGMA RHOC RHOT1 ROCK2 ROR1 ROR2 RPN1 RRBP1 RTN2 RTN3 RTN4 RYR1 S100A6 SACM1L SCARF2 SCPEP1 SCRIB SDC1 SDC2 SDF2 SDHA SDHB SEC13 SEC62 SFXN3 SGCB SGPL1 SIRPA SLC1A4 SLC24A3 SLC25A6 SLC33A1 SLC43A2 SLC44A2 SLIT2 SNX1 SNX12 SNX2 SNX27 SNX5 SNX9 SPTBN1 SRPRA STAM STAM2 STIM1 STOM STRN3 STRN4 STX12 SUMF1 SYNE3 SYNPO SYPL1 SYTL4 TAF1 TAPBP TECR TF TFRC TGFB1 TGM1 THBS2 TIMM10 TIMM13 TIMM9 TIMP1 TIMP2 TIMP3 TLN1 TLN2 TMED2 TMED3 TMED4 TMED9 TMF1 TMX3 TOM1 TPBG TPP1 TPR TRABD2B TRAP1 TYRP1 UBR4 UBXN4 UNC5B UQCRB UQCRC1 UQCRC2 UQCRH UQCRQ USO1 VAC14 VAMP5 VAPA VASN VAT1 VCAM1 VCAN VCL VDAC1 VDAC2 VDAC3 VPS18 VPS29 VPS35 WLS YKT6 ZMPSTE24
